Gene lists read by software from the paper's tables and supplementary files (Rummagene). Names were converted to human gene symbols, whatever the organism studied; row order is not kept.

Genes (6): PKM RBM39 BRCA1 MDM4 PRMT5 PRMT1
Column: main.nxml--Inhibition_target
Caption: we highlight the key advances in the development of treatments for oncogenic alternative splicing (**Table 1**)  The application of alternative splicing in cancer therapySF3bU4/U6-U5 tri-snRNPSF2/ASFPRMT5PRMT1SRPK1 and SRPK2RBM39BRCA1PKMBclMDM4

Paper: PMC8899522
